Paper: PMC7789800 (part 2 of 4)
Gene lists read by software from the paper's tables and supplementary files (Rummagene). Names were converted to human gene symbols, whatever the organism studied; row order is not kept.

Column: 12864_2020_7182_MOESM2_ESM.xlsx-indel_dup_both-NearestNonOverlapGene
Genes (2179): PLD2 VIPR2 TNC H1-7 TNMD ADAR LUC7L PARN CCDC146 FANCI C1orf87 NEMF BAGE DOK7 GRID1 ACYP2 FAM174A RFK SEC16B NEDD4 EIF3H CRP ZNF280A CDCA7 KCNT1 CCDC198 NARS1 FLNB AQP3 RBMXL2 ETAA1 RUBCN MTRES1 PPP1R14C RPN1 RNASE6 RUBCNL TENM4 RIMKLA CATSPERD CHM OR2T8 SETDB2 MUS81 ZNF626 SKAP1 YIPF7 GOLGA6L4 LDHB HAPLN1 BSX SGSM3 TRIM24 CLIC4 CNTN6 OR7C1 GMNN UCMA KIRREL2 PTPMT1 EDN2 KCNK1 NKAIN3 SLC25A28 SPINK6 PLAC8 PSMC1 SPON1 SLC22A25 HMGXB4 LAMP1 LDLRAP1 ANK1 SC5D NEGR1 BCL2A1 ZFPM2 POM121L12 FOXD4L3 GPT CTPS2 OR10A2 C16orf46 ZBTB40 GPR45 TATDN1 SDC3 DEGS1 TRIM71 IRX4 REEP3 MON1A GALNT9 CIBAR2 UCN PCDH15 VPS53 P2RY6 CTBP1 SYNPO2 SOWAHD FAM204A WDR7 DNAJC28 LIMK1 RALGAPA2 RTP3 ANKRD30A SCAF4 CLEC19A STOX2 OR2T29 ACO1 FERMT1 DACT2 UHRF2 JAZF1 UTP4 ATOH1 MED10 PRAG1 IPO11 PLEKHA6 FOXQ1 OR4C12 PRDM6 RBFOX3 LRBA CYP4F8 RILPL1 CREBL2 SLC35D3 G2E3 RGS12 RNF130 RPS15A CERK GLRX5 SMC2 FUT8 TBC1D14 OR11H2 SLC24A4 TAF13 NOP10 FAM163B DENND2B GHITM RAF1 TTLL2 STEAP2 PITPNM3 NTS STUM TBC1D3 ETS1 ZNF146 HFM1 GSDME VWF LRRC4C CDH18 RASA1 MRGPRX1 RP1 CTIF XPNPEP1 KCNJ1 RNF144B ATP6V0D2 C2orf80 CDC42EP4 RTN4 TBC1D15 TNKS2 PNRC1 KCNN2 FZD1 IPMK ARHGEF12 GPC1 CTSS SHOX2 RHPN1 VWC2L ACY3 CNTN4 TP63 CCND1 PLXNA4 NOCT ACTL8 UTP23 SPAG17 SARDH INTS2 WDR37 UBE2V2 ZNF830 CALCRL FARP1 CPXM1 INTS1 STAT4 B3GALT6 LYSMD3 CLPSL2 SOX4 TENT5C CLDN24 ESR1 HUNK B3GALNT2 ATP5ME OR4A47 PIGG OTOS PUM3 ELOVL7 PDCD2L BCKDHB CARNMT1 NDC1 CHCHD3 ACTN1 CHODL RD3 SLC7A3 TREML4 SLC4A7 CD200R1L IGSF9B FAM81B SYT4 TMEM170A DPY19L1 DSEL NEBL NADK2 DTYMK TSC1 KCNA1 GLI4 HUWE1 SSR1 GPM6B EIF2AK3 IGSF10 C5orf34 TTC14 TRPC5 CFAP221 CD2AP DAND5 NRXN3 TSPAN8 LARGE1 OR13J1 RNF17 CWF19L2 RAN OR4Q3 SMIM19 SEPHS2 SOCS5 C10orf105 POTEC AFF2 SETBP1 AGBL2 LPL DAAM1 G3BP2 TGOLN2 ARRDC4 VRK2 OR9G9 TESK2 SASH1 SLC1A3 ANKS1A THEMIS HLA-DQA2 SH2D4A CTAGE1 CWH43 SMCO4 NXF3 GABRE TTC24 WDR41 UGT2B28 TAFA4 NAXD SIVA1 IQSEC3 SYNJ2 GABRR2 GPR161 SH3BP4 TRAM1L1 NRDC AGAP5 EI24 OR10W1 ITGB2 SP110 IL2RB ATP6V1E1 CKS2 YIPF5 LSM14A CSMD3 MAP4K1 TRAPPC6A TPRG1 BHLHA15 PINK1 CTTN TLR10 TBX18 SIX1 ABLIM2 AXIN2 NAA40 BMP4 KIF4B DZIP1L PLXNA1 DEXI FMR1NB ZXDB RFX8 CAPN10 ARAP2 ERCC3 ZNF37A COL6A1 LRTM1 ETFBKMT MTREX WDR4 HSBP1L1 G6PC2 APOL3 HTR1B TM4SF1 CA5A ZNF354C GNAI1 ABCC1 MSH6 GALNTL6 ZNF320 SOBP ADAM8 ATF7IP AADACL2 PCMTD1 KLF5 CACNA2D1 CIZ1 ZNF608 S1PR1 AP3B1 EML4 EPHB1 CDKAL1 ERG NKX1-2 MAD2L1 HYLS1 CLN8 ZNF705B SLC22A11 EMCN NXNL2 TNFSF13B SRGAP3 GOLGA6L2 CACHD1 UBE2QL1 TBL1XR1 MBNL1 OLFML2B BUB3 LPIN3 ZNF462 NAT10 FSTL5 DNAJC11 RAB11B NINJ1 PSAPL1 AMBN SEC22B MCM6 BIN1 TCERG1L CLDN14 PEX2 KRABD1 STK32C OGT MUC22 PCSK1 AIP IGSF5 TEX29 ZP3 C10orf120 TMEM18 C1orf94 AGAP6 ZNF791 TMEM65 ZNF575 OR6Q1 SCN2A RAI14 SMC1A TUB GTF2H3 TMEM243 RBM15B TUT7 PRR18 RNF38 SMOC2 RPS12 STK24 KDM5B POTEG ZNF675 CD44 SALL4 NUP43 ZBTB43 INSYN2A FLVCR1 ANKS6 DACH2 NRXN1 GPR55 FCN1 LRRN1 RAD54L2 TENT5A POLR2J2 SMPDL3B CDC20B ZNF426 ARHGAP18 ZNF696 BCAS1 COP1 SLC33A1 FOXK1 FAM81A SQOR RNF216 CDH19 SFRP1 C21orf91 BDH1 TMEM161A SHISA2 POLR1F SSX4B ATP2A2 LRRC32 HSPA5 RAB3B TAGAP NT5C1B-RDH14 SMG1 ZNF717 RBBP4 GEMIN4 TAF4 FAM133B ISYNA1 KCTD19 SLC25A17 OR4F16 RNF222 SNAP47 RASSF6 PDZD2 TRIM49B ADCY8 ASAP1 C6orf118 NAP1L1 CXXC5 HPS3 KAT6B TAMM41 MED9 GATC TMC6 PRAMEF19 METTL5 PVALB SAP30 SSPN IL18R1 CWC27 SLC8A2 SLC25A1 IRS1 ADAMTS20 BCLAF1 C1orf115 SMYD3 SLC12A2 ZCCHC8 YIPF6 BNC2 KRT16 BHLHE23 STOML3 DNAH6 COL25A1 NUP155 RAB21 PROCR AKIRIN1 FASTKD3 PAPSS1 STAG1 ROBO1 POU1F1 SSB GPD1L C2CD2 PCDH8 GARNL3 ZSWIM6 NFATC1 MAEL SENP5 CLSTN3 FZD8 C16orf95 ZP2 TLE1 OSBP ADGRD1 VIP SPRY2 PCDH7 RNF144A C17orf58 KCNA4 ATP1B1 GMPPB RRAS2 TWF1 GRIN3A TTC6 ADGRF3 FBXO8 SUCLA2 DHRS4L2 GJD2 RAPSN DYNC2I1 PLSCR5 CHN2 DGKE RPE PHOSPHO2 LHX5 FLT4 TMED7-TICAM2 IFI35 LRIG2 USP16 VGLL3 CALML4 IL22RA2 DNAJC15 ZKSCAN2 MAGEC3 CMKLR1 GCLM ADGRL3 CPAP GFOD1 PSMD12 SLC66A2 CRBN CHRM3 BCOR RAB23 MYT1L CCDC40 SLC52A1 SLC25A20 THEMIS2 PHETA1 CAST TACR3 CHFR INHBB ZNF479 CALN1 ZFAT ODF2L MEX3C LHX8 DRD1 FEM1C RBM47 DDX4 PIGK OR13F1 KLF14 NOC2L SRD5A2 ST8SIA3 NOL12 NAF1 JPH2 OTUD1 HNRNPC IGHMBP2 GNA12 EFNA5 FBXO4 CHRNA2 DYNLRB2 RUNX3 KCNH2 GNPTG CXCL13 TENT4A WDFY4 SRSF7 ERBB4 PPDPF MEIS1 GAPT SPPL2B TRA2A GFRA2 TM4SF18 SLC2A10 EPHA3 ZBTB7C CEBPG SPATA4 WT1 ANXA2R SCYL1 OR4L1 FIBCD1 TRMT10A COX7B RAB36 HYDIN TEX13A OR4M2 KCNG2 TRPM3 HS3ST3A1 TSPAN19 DLG1 DHX30 PTCHD1 CAMP GSTA5 B3GALT1 KCNH1 TNNI2 KCNIP2 CYP11B2 RMI2 RELL1 RNASE8 RERE KCNK5 CYB5A RFLNA DDX18 KCNH7 ESYT2 ISX PRRG4 TMEM74B TBCEL NR2E3 SLC35F6 CDO1 KPNA7 C11orf91 PCCA UGGT1 BTBD2 EGLN3 IFNG CUL4B CCDC33 RDH13 HUS1B MRPS22 SMCR8 TNFRSF17 HGF TAC1 FRMD1 NCALD ATP6V1G1 CDH12 PIK3C2A IGFBP3 EIF4EBP1 CTAGE9 BRK1 WIPI2 DOCK1 FEM1B CDH3 CHRD CD19 KMT5B TNS4 TMTC2 RADX TNRC6A FRA10AC1 SNX9 NUDT7 FAM89A DLGAP2 TMEM41A H2BC3 MLIP FXN OPRM1 GPR137C SULT4A1 NPR3 COLEC12 CMTM8 PCDH12 MPEG1 DMGDH AJAP1 LASP1NB COL26A1 ALG10B NCOA1 CHRNA7 GXYLT1 SRI NEUROD1 EHF NSMCE3 ZNF304 SYT17 BOLA3 TMX3 DHRS4 ZNF492 PUS7 OTUD6B FOXB2 MAPK9 LIMS3 NANS ZNF93 PGAP4 DAB2IP OR13G1 DLGAP1 BCHE KLF15 CBFA2T3 ELOVL4 SPATC1L DISP3 TTLL7 MYEOV PASD1 OXR1 LSM14B ZNF641 FN3K EPCIP BTD DIS3L ATP5MG GAPVD1 SOX1 ZDHHC21 TEX264 ACTRT1 NUS1 OR2AE1 RBM41 RBM43 MYO5B DCAF12L2 KIAA1217 CT47A4 GPR68 SLC45A1 ZNF716 BMP6 LMCD1 CTNNA2 AATF RBM17 ZFHX3 TLE4 ACSS1 NRIP1 INTU CNTN3 BUD13 CNTN1 TRIM32 FGF9 RBFOX1 RBPJ MYO7A TRHDE ACAT1 TLN2 PTS FEM1A GOLGA6L1 BRSK1 UFL1 LHFPL1 TRIM2 SAP18 PABPC3 NXT2 ZNF91 SMR3A IL7R PTTG2 ADH4 PLAAT1 GALR1 NRXN2 TMEM119 RIMBP2 RYBP MOGAT3 NDUFA9 SH3BGRL SLIT3 RTL4 ADGRV1 TDRD1 TSGA10 MGMT NRSN1 KIAA1755 CXCL12 DIPK2B CHRNB4 NCOA3 C7orf33 OPALIN IFTAP WSCD1 ERICH3 TARS1 HS3ST6 IL33 TRMT2B AVEN PDE1C WDR72 SLC22A3 TFAP2C GPRIN1 MC3R SUV39H1 ADRA2A CUX1 CCDC167 SLC13A4 DNAJB9 ZDHHC14 RELCH TMA16 SELENOF URI1 COL4A2 SLC23A2 DRC1 TRAPPC2L WSB2 IMPG1 CHL1 CRISPLD1 CADM2 PPIF HIPK3 SSTR3 VEGFA DHRS3 ATXN7L1 MDGA1 UBE3A COQ2 ADK SH3GLB1 KCNU1 FOXP2 NBPF4 C2CD5 LAPTM4A SEMA3E NOL7 ZBTB7A PRR5L AGXT BCL2 NLRP1 KIF26B UBE2G2 OPCML ZBTB14 SUSD3 TTC7A SUFU HTR2A SCIMP ZNF347 RAPGEF2 GNE GABRA2 COL20A1 PADI4 NR2C2AP SNTG2 PLPP3 EMB GREM2 SCARF2 ZIC3 CTSO ERC1 MARCHF4 MYBL2 LPIN2 ARHGAP42 SPACA9 ARHGEF37 ASB18 ZNF214 TJP1 DNAJC10 EPHX3 CYTH1 EVL RPL21 TUSC3 FASLG HNRNPH1 OTUD5 NEK7 BET1L CNPY3 AMIGO2 QTGAL C16orf82 RETREG1 PRDM11 AZIN1 RGL4 PRIM2 RPL10L TARDBP ONECUT2 TBC1D20 SYDE2 ACTRT2 PHF3 IL5RA ARHGAP12 APOC3 MRGPRE CPXCR1 KLHL6 FAM47A CPN1 AKAP17A LTBP1 LGSN GABRA4 TLCD3A SLX9 CXXC4 POFUT3 ARL4C BHMT2 FOLR3 BRS3 TBPL1 DOK2 GLIS3 ZNF496 SLC39A8 EPRS1 MROH1 JAKMIP1 SLC29A3 TRIM62 HPCAL4 DIMT1 GPR33 USP12 STAT3 GJB5 RDX PRICKLE2 ANKRD50 GNAS GLRX3 GSTM5 DHX36 POTEM NFE2L3 BOK SELE THBS1 PCSK2 MUC2 TRANK1 NEK1 NUP160 KLF12 ADGRB1 CFAP161 HS3ST3B1 KCNG3 KCNQ5 AKR1C4 F9 SFMBT2 RPS6KA6 OPN1MW GATA6 CARS1 ZSWIM2 NAA20 KDSR SBF1 BAMBI CLCN3 NXPH4 CDH7 MOV10L1 OR2T4 CST7 GLRA3 LOC728392 CLMN SLC19A1 DCHS2 POTEB GRIN2B WNT16 NCEH1 FHIT LRFN2 ECE2 CHRFAM7A COL22A1 MARK4 CYP4F3 CCDC110 ATG14 ASIP MIOS CNOT7 ADGRL2 CSMD1 METTL4 LAMB4 TSLIG1 FBXO48 KRTAP21-2 FASN NDUFB7 ALPI ROBO2 WNT5B NKX6-2 DDX21 MRS2 ITIH5 FGF22 ENPP3 C1orf53 CHSY1 HNRNPR ARHGAP39 PPP1R3A ADM DLK1 DRC10 MYO16 TBC1D32 NAT2 EFCAB6 BTC FAM90A1 GRIK3 FBXO2 ARL15 FNDC3A PLA2G12A CEP68 ATP5MJ TRABD2B GPR101 TMEM135 IST1 OBP2B ELSPBP1 SAMSN1 SRSF6 HAAO CDH2 SHLD1 GABRG2 UPP1 KCNF1 MAGEB18 HMGXB3 TMEM201 DCBLD2 CTDSPL2 FOXN4 GLRA1 PPP3R2 TRMU UGT2B10 NPFFR2 ZNF160 ARFGAP2 VAPB CD163L1 TUG1 DKK3 MCF2L USP31 SERPINB5 ST8SIA2 KRT82 PRR32 GDAP1 OR11H6 TCP11 TFCP2L1 GABRA1 CHRNA6 LMX1A COL13A1 RIMS1 CDH4 NUPR2 GTF2H1 C13orf42 C8orf48 MEIS2 GSR FGF20 RANGAP1 PIRT CCDC196 CLPP FSTL4 RPL39L FNTA UNC13C GOLGA8S ESRRB MAP1LC3C CYTIP DCAF8L1 ISL1 GABRA5 RPS23 FAM124B SRPRA PDCD5 AGK TP53TG3 SLC25A44 TYW1B SLC16A7 ANXA13 PTP4A3 PDLIM7 SIRPG MCM5 COPRS ENPP2 NEURL4 SPANXN1 CELF5 GDPD3 PXDN PDK2 DIAPH3 GLB1 ARHGAP29 MTF2 CCDC172 CD3G LRRC9 FA2H ITGA1 EIF2B2 TECRL FAM163A ELN TCFL5 SMAD6 KIFBP SBSPON ADRB1 SPATS1 GOLGA7 SLK SLC30A5 ATG7 NPS FAM171A1 GCKR PRSS22 KRT23 DEFB105A ZXDA SMARCA1 STARD13 ALDH3A2 ASPDH UBR5 ACP4 FBXO33 RNASE4 KCTD20 ADIPOQ SSX1 RRN3 TPRG1L PPFIA2 REXO4 RNF24 CD82 CEACAM4 U2SURP ABCC9 SSR2 MTHFSD WDR5 NSG2 SLC45A4 OSBPL1A ATP23 LIPC DCLK2 GIMD1 RNF34 COL11A1 NETO1 PITRM1 PPP1R8 LCORL SPACA7 BMP2 FRAT1 TMEM177 PXDC1 ARL4A SPATA31C2 JRKL HIF1A PWWP2B XIRP1 ABI1 LBR SERPINA1 OBI1 SENP8 PTH SLC35F3 EDIL3 PRELID2 CACYBP FMR1 BPNT2 TMED3 IRX2 FSCB TAP2 PDGFRA STAG2 UBXN2A SPTSSA MAS1 ZNF557 CDK11B ERICH6B SLC38A4 FABP3 CDH10 IFT27 IRS4 ATP9B OR5H15 ARMC12 SP7 POU3F3 EDN1 OR8J1 CD274 ZFP64 AGPAT4 PDGFD C10orf90 WDSUB1 MEF2B STPG1 RAP2C FGF13 ALKBH2 MAFA SLC2A7 VAC14 SLC12A8 CT45A6 CCDC13 MYO6 PCNX4 BANF2 NPY1R ITGB1BP1 ASXL1 IPCEF1 PHC1 CD109 NANP TMEM106C SURF6 P2RY1 ZNF789 C5orf15 CIMIP1 OR4F29 PLGLB2 S1PR3 PCDH17 COMT TTL GAP43 DNAH2 KDM5A PRKCQ EIF5 BANK1 RPS29 VWC2 CXCR5 PRR16 LRCH1 LRRC57 KLHL1 FGF12 MIOX C19orf81 HS3ST4 GBE1 KCNAB2 NDRG1 PRR5-ARHGAP8 TSR2 KLB CAPN8 PCSK6 AUTS2 ZCCHC14 PFKP MOCOS IRF8 PLK2 FABP7 ARSA CER1 GRINA OR11H12 SH3KBP1 SUCLG1 ADIG PICALM SPRY3 AMER2 TLR5 BCKDK SLC6A15 STAC ACP1 CTSL ALCAM CAPZA3 LNPK MYOD1 CENPH TTC34 OR4F21 RGS10 MOSPD2 XXYLT1 VTA1 SYNM DAAM2 HS3ST1 ERICH1 NKRF TADA2A FAM170A NUDCD1 CCL18 FSCN2 SLC25A39 EPC1 CMKLR2 CYB5R2 PRAMEF20 KLRB1 MARCHF5 ACVR1C RGS19 MAP10 TMEM35A YKT6 PSAT1 ZNF679 POMC OPN1LW LIPG PCDH9 SPRED2 MCF2L2 DYNC1H1 MMP8 ANAPC1 THUMPD1 SHH PCLO PAPLN SALL3 FOXR2 SSTR2 TPST1 ADAMTS3 DCUN1D2 MBD3L1 PLA2R1 CD300LF PTN SLC17A6 SLCO4C1 ADGRD2 LRRCC1 CWC22 HIKESHI DLX1 PGPEP1L KRTAP19-7 DNAJC12 PID1 FOXI2 SOX5 MTNR1B GALNT2 PLOD2 UGT8 TGIF2LX MPC1 SGPP2 MYOF SALL1 CDSN SND1 MN1 SLC25A23 HPS1 KBTBD8 RTN4RL1 EXOSC5 SCCPDH ABAT MYL10 TRIO EPDR1 ZNF648 MB PSMA8 LYRM7 PRDM16 PEX10 FLT1 TOM1L2 NGDN SOCS3 DENND6B CNTNAP5 NAPEPLD CD55 POU4F2 RAB11FIP2 ZNF681 UBL4B FAT3 NPHP4 COX4I2 PADI1 LPCAT1 ZNF638 GAA BOC UXS1 CANX BRD3 DNAH9 NRK QTRT2 TRO SYNE2 TMEM121B NPAS3 ZPLD1 SLC2A13 CDC42BPA SAMD12 PIGR CBLN2 CLINT1 CHAC1 EML2 PVALEF CAMKK1 IMPACT PRR20E PRICKLE1 NPAP1 PYHIN1 EVI2A IRX1 OPRPN CCNC CXCL10 DCDC1 SLC26A11 FBXL14 SRP14 XIRP2 LRRTM4 DOCK5 SLC16A8 AKR1E2 TNS3 DCUN1D1 AKT3 SP3 TERF1 TMPRSS11B KAZN ARHGEF16 ANGPTL5 PEAK1 CD99 COL4A1 RBMS1 EBF3 NPTX1 AR NOG TYR MINAR2 XTBD1 NDUFS6 MESP2 FUCA1 MEMO1 NT5DC3 TAFA2 ZNF750 CCT8 HACE1 OR5P3 IGSF21 CADM4 TAS2R31 SNF8 ADAM7 LDLRAD4 RUNX2 AGPAT5 BLK PRKAR1B PIK3C2G RBFA IRF4 ADAMTSL5 ZMAT3 ACAA2 CST5 PLPP7 SMAD9 PLK4 FAM241A SAPCD2 MORN2 LMBRD1 C4BPA DPYSL3 PRKAG3 MALRD1 HLA-DQA1 ADCY1 SNTA1 OR1D5 RGPD1 SNX16 CDH20 ACVR1 TLR4 CLEC17A NRBP2 SLITRK6 ZNF254 TM2D3 DDX11 AFTPH CNTN5 ACSL3 C11orf86 LCN9 LMAN1 KCNE4 DEUP1 GRAMD2B FFAR1 AGR3 JARID2 RGPD6 MRGPRX2 SMIM26 SPIN3 CLIP2 WDR1 DACH1 SP8 NGF HEXIM2 CTBP2 CENPT FLACC1 NCMAP TYRP1 KCNJ2 OTOR CWC15 GPR20 KRTAP4-6 KIZ ABRA CENPF SPINT4 SVEP1 EPM2A ZNF398 SNTG1 LHFPL2 SYNGR2 GRK2 DPP10 ZNF117 OTOL1 TRIML1 FAM135B RBM19 PTCH2 DNAI7 ANKRD36B EPN1 SLC66A3 TMEM130 RNF217 MUC19 VAMP3 EXTL2 ADGRL4 MAP3K9 NUP35 MMD COX7A2 CRYBA1 CCDC71L TSGA10IP FEZF1 CLK3 POLB PDHA2 ATG9B HACD4 FAM110A KCNJ5 WDR3 WDR45 PABPC4L MS4A4E TMEM114 SKIL TBX3 IL17REL TSSK1B TLR3 PTPRR PHF20L1 USP18 BRMS1L LEUTX FAM185A APOL6 SLC35D4 SLC26A4 KCTD8 MMP16 GLT1D1 LRRC7 CAVIN2 ULBP3 OR7A17 CECR2 FAM114A2 CHORDC1 CC2D2A CEP128 MRFAP1 TRIML2 PRKDC TASOR ADCY5 GABRG1 TRAPPC12 GYPC CCDC179 ZNG1B MANEA MAST4 CNOT10 SPTAN1 DPP6 SPATA6L MED30 SPOCK1 RBM24 SLC16A3 GTSF1L NPHS2 PTPN20 RABL2A CEP104 PAM STK31 CCDC7 RBM23 SSTR1 GJA10 PTCHD4 NPC2 TMEM63B STC1 RNASE10 STAU1 PRPF40B GTF2H5 RWDD3 TMED9 SUDS3 C10orf53 PIGQ ZNF273 B3GAT1 SIRPA PPP1R2C BACE1 CTDP1 NPL CALCR OASL GLCCI1 MNS1 MAN2B2 ID4 LY6H CFAP74 TOX3 SSUH2 ESRRG DZIP3 TFRC CERS3 BHMT ZNF26 BOLL AKAP1 TPK1 CHP2 SLC29A2 HSF2 RHBDF1 CBLB CPSF3 MRPS26 GPHB5 HSD17B13 REXO1 CBLN4 BARHL2 OR8S1 OSBPL6 CTNNA3 LRATD1 PAPSS2 LRRC52 GPC3 CYSLTR1 PTCH1 KIF5B CUEDC1 NCK2 ETV1 LSM6 ZNF365 KCNA3 KLHL13 RAP2A SLC13A2 AMY1A FAM181B SUMO2 CELF4 KLHL8 SEMA3C NDFIP1 RPSA2 LTBR NOSTRIN VAV2 PLEC CCDC102B ARTN SLIT2 DRC8 ME3 ANK3 MTR PPP1R17 CYP2R1 CCDC8 NOC4L GEMIN2 PWWP3B COL6A2 GCSAM C3orf22 GPR82 DMRTA1 MATN1 EP400 RAD17 NHSL2 SH3BP5L TMEM242 FTMT CRISP1 FLT3 DUSP8 KRTAP9-9 PUS1 GALNT17 L1TD1 SEM1 CCSER2 CYP4A22 IFT74 EPHA4 ZNF728 ITPKB DKK2 CCL27 RAD52 ASXL3 BMP5 LILRA5 C12orf75 SLC2A3 CFAP96 ITM2A ZNF346 KRAS LY86 MGST1 CHST6 TRIM67 DHX37 WARS2 MYSM1 CTNNB1 CDHR3 C4orf33 CNOT6 N4BP3 NODAL PTPN12 MYBPC3 PNPLA3 MTO1 PEX5L DCT FSHR CDIPT CBX5 SPATA7 ZNF831 ARFGAP1 RSL24D1 TANK STRN4 RAPGEFL1 SPIN4 UVSSA MON1B LEPROT NAE1 CPE SPPL3 ARPP21 ARSJ ZNF596 ACTBL2 ASB17 ABCB9 FABP1 SLC25A48 CCL21 PAX1 PARM1 OR4A5 EXOSC9 GK MPPE1 TFAP2D SERBP1 ANKRD26 RELN TCAF2 ADRA2C ZNF90 CR2 PODXL LHCGR DUSP22 SAMTOR ANKRD30B RORB ANGPT1 SPATA18 LMNB1 OR5P2 CDON GET4 ZC3H12B DHFR MATCAP2 FOLR1 DNMT3B PPARGC1A FAM124A PABPN1L IL20RA AFAP1 EEF1A1 SH3TC1 KDM4C TIMM21 NPY2R ACP5 PTCHD3 FBXW4 LANCL2 NAP1L3 NKX2-5 C8orf82 XYLT1 VASN EYS SIX5 PRDM1 LENG8 UBR4 TBC1D22A SLC17A5 CCDC92 DMAC1 GADD45B FAT1 SLC25A32 PACRGL NRG1 FOSL2 SLC5A9 MYRIP NAPG TRPC6 ATE1 RALYL TRPS1 SNTB1 ASAH1 ZBTB18 PAEP MROH5 PRKCD SLC39A10 UFM1 TCIM PLEKHG6 ARHGAP36 GNG11 FOXA1 SGCG ITCH LRRC3B GPR176 EIPR1 HDGFL1 CASK CYSLTR2 SIPA1L2 SLITRK1 PTHLH SLC22A14 NCAPD3 ZBED1 GABRG3 TBC1D5 C18orf54 TMPRSS2 TMEM250 IBTK ATAD2 RNF26 TUBB3 CA10 OR6C1 KIF26A ANAPC4 SH3GL2 EVPL NRN1 GPR132 RPS7 PEBP4 SDCCAG8 GDPD4 PDE10A TGS1 NXPE2 PLCB4 MAPKAP1 SPNS3 SHISA5 REG3G ATXN7L3B VPS36 ZNF354A KIAA0319 DNM3 SLC7A10 PRR23C ZNF92 LUZP2 PPP6R3 DHX40 ZC3H14 SPINK4 AS3MT NECTIN1 HTR2C GLUL PCID2 LOC391322 RPP40 MBP MEOX2 PROK2 MICU2 HPGDS PRDX6 DIP2C SLC38A8 CDH11 ABHD17B GPR12 MAP3K7 SMARCA2 TPO HNRNPF ZNF77 SPHKAP BPI TPP2 DMRTA2 CRB1 MGAT5 RXFP1 DCP2 VGLL4 NAALADL2 ASB14 DAP FCGBP CLEC3A CLSTN2 BMPR1B TIMP3 COL1A2 CNP DAPK3 ARL17B TDO2 HDDC2 ITSN2 MT1X HMGCLL1 CDK1 CAMLG SKA1 HAS2 ZSCAN5A PPP1R3B XBP1 CRMP1 CBR4 ZCCHC3 SLITRK4 DAB1 LDLRAD3 FOXD4L6 ACAA1 SLC22A1 ALKAL1 HEPHL1 KLF11 PBX1 GDF10 SOX11 PIK3IP1 GRK3 RPS21 HEMK2 IPO8 MBL2

Column: 12864_2020_7182_MOESM2_ESM.xlsx-indel_dup_both-Overlap_PG
Genes (26): DOCK5 CNR2 BGLAP SLC22A11 SFRP4 ADIPOQ SATB2 LEPR VDR CCN4 LRRC4C MAP9 ESR1 ARHGEF3 IRS2 LRP5 MCM6 CTNNB1 GSTT1 NHERF1 THSD4 MAPK3 OSBPL1A GSTM1 PTK2B SQOR

Column: 12864_2020_7182_MOESM2_ESM.xlsx-indel_dup_cmpdHET-OverlapGenes
Genes (360): TRDN PCP4 GLIS1 DPP6 GALNT13 PRORP SNRPN UCK2 FXYD5 SNTG2 ABCA1 RHOA COPS7B TSPY2 UGT8 ACSL3 MBD3L3 ERC2 TAFA5 NXN DCLK2 ASB5 SH2D4B SVOPL CABIN1 COL18A1 WFDC8 MAGI3 GPR35 EYA1 CNN2 FAM227A TECTA DAG1 SAR1B PHYHD1 ATP2B4 PGBD2 DOCK9 PDXK BORCS5 DACH2 NUMB RIMBP2 RAB40B CLNK TERT TMEM132D CNTN5 CR1L KLHL24 PTPRN2 C10orf67 SLC17A5 B4GALT1 DAB1 CEP72 USP4 SPAG16 MPPED1 EZR ERC1 SLC16A10 PRKG1 TMLHE ACTN2 SLC9B1 SPEF2 GALR1 AHRR HPCAL1 SHOX ARHGEF10 TRAPPC9 DAZ1 KLHL27 BLM PCDH11X MUC22 LGALS9C BRSK2 LLPH SCN5A TEX29 DIP2C NUTM1 MLC1 HRNR CNTNAP4 CPNE8 HS3ST2 SMN1 BTNL9 ITPR3 PSORS1C1 NINL PDGFD XIRP2 FBXW4 TANC1 LHFPL6 OR14I1 CDHR2 KANSL1 MYO5A ATG7 COMMD10 ZNF100 ADAMTS17 TFDP1 DAZ2 NKD2 CCDC171 RHBDL2 TGFBR3 CCSER1 MAEA MUC4 DAZ4 NCOA7 EML5 SSH2 DOCK5 SLC9A3 CD109 KRT77 UGT2B28 VAV2 VWA8 GDF3 RNH1 MAP3K9 VCX2 DEAF1 CYP4F11 CACNA1B ING5 SP140L FBXO33 ANKRD30A EXOC2 STON2 KLHL3 AVL9 EIPR1 ALG1L2 BANK1 GLOD4 AFAP1 BPHL PPP1R1C ZNF415 CTDP1 ZAN CUL4A THSD4 GMEB2 AMDHD1 AK9 UTRN OPRK1 GALNT17 ATP9B ZNF623 UGT2A1 DLGAP2 SIRPB1 CRPPA P2RY8 COL6A6 STK32B AHNAK2 C20orf203 SDK1 ZNF275 VANGL1 CLTCL1 PNPLA7 SCFD1 PCGF3 GPHN SLC37A1 TRIM48 ZNF605 HACE1 PHACTR1 HDAC4 SRP54 PLEKHG4B MINPP1 DIPK2B SGSM3 FHIP1A PRKN USH2A PCDH11Y ATP11A CMIP DHRSX COMMD7 SLC9A9 CLCN5 NRXN3 PANK4 NOL4L KCNIP1 TBCK PRKAR1B TMEM242 SNRPF RGN UVSSA DMD TAF13 DLEC1 ZNF676 PDE11A TCERG1L FMN2 GAGE2C PPP4R4 ROBO2 DLG1 TUBGCP5 SERPINB6 STIM2 RPS6KA6 DNTTIP1 SLC6A3 CCDC6 ABCA7 DAZ3 WWOX OR4K5 MICALL2 SLC44A5 PLEK2 CNBD1 HIF3A FAM153A OR2A1 PARVB ZFP14 ZC3H11A LRRC4B LMLN PCSK5 TTYH1 CLPTM1L PDGFA SACK1B ASMT ADAP1 DTX2 NLRP3 CNST MYLK LARS1 SMOC2 PTPRR PCDHB7 ENOX1 SMG1 EXD3 TPPP TDRD5 USP47 EFCAB5 GGTA1 CRTC1 SPECC1 MLPH TLCD3A FBXL17 CDK5RAP2 BRDT SLC25A24 KSR2 SERINC2 EMID1 PPP1R2 CSGALNACT2 COL23A1 NELL1 ITPRID1 RASSF3 OR11H2 TUSC3 TNKS KREMEN1 PHF2 DCLK1 TRPM4 SVIL RBFOX1 TAF4 ZDHHC20 P3H2 KIF2A TRIML1 EHMT1 MYO5B LMNTD1 CCDC144A SBNO2 LARGE1 TSHR CSMD1 TBCE FOXK2 NBPF1 LUZP4 CSMD3 SMAD3 FAM120B LPP KIR3DL2 AFF3 UGT2B17 MARCHF2 EIF3B NSRP1 ADAM22 TRAPPC12 SEL1L2 HEATR4 CFHR3 NME7 CDC16 PCGF6 TPX2 RHEX VIPR2 GFPT2 MEGF10 KCNAB1 GLCCI1 KLRC3 SPANXB1 SCPEP1 TPO LEO1 PPP2R2D BAAT CAMK1D ADAMTS14 SLC39A11 ZSCAN2 IQSEC3 ESYT2 DOCK8 BAGE PARD3B CALN1 TMEM192 PPP1R12A GBP3 PTPN13 NCAPG2 ARMCX4

Column: 12864_2020_7182_MOESM2_ESM.xlsx-indel_dup_cmpdHET-NearestNonOverlapGene
Genes (713): SYT10 POTEG NSMF DPCD FNDC3A NIPAL3 SLC1A5 FAM114A2 PLPP2 XYLT1 ARAP2 FRG2B TBX22 HMHB1 PTPRR GIMAP6 ZNF257 SLC6A18 CTSE CCDC69 HS3ST4 CSTB OLFM3 ACOT2 PRDM2 PRR18 CEP43 ZWINT MADCAM1 SLC10A6 CEP170B CD320 OR6K6 IPO8 SLITRK1 FURIN TRAPPC12 G2E3 CFAP74 NRP2 ELANE LRMDA OTUD1 DEFB134 GBE1 SEC22B DSCAM NCAPG2 TMBIM4 TMPRSS11E ZNF528 TBL1X ECT2L WFDC3 CATSPERD ATP4B MOB2 TRIML2 TMEM192 PDCD1 BUB3 SHOX MAGEB18 PARP8 PCDHB8 UNCX PYDC2 SPATA33 COX20 DIO2 KDM6A MEGF9 DNMT3B SERPINB9 ANO6 UGT2B4 SEC24A ZNF707 DAZ3 PEAK1 VCX3B TSPY1 CPXCR1 RNF24 PHYKPL NANP RXRA ADAMTSL5 RAB11B IGFBP3 SSTR2 CHM DKK3 ZNF486 GRIK2 TRAPPC11 CD177 PPP1R17 BLZF1 PSMD7 SHMT1 ANP32D SRMS MUC20 GET4 DCLK1 UTY SLC25A1 TMEM69 TMEM191B FIG4 SLC6A5 ZBTB14 HLA-E STXBP6 OR13C9 STK11 TAF1B GNS ZFAT PPP2R3C ZNF92 NOAZFP XRCC2 CNTN6 LRGUK SIRPA DGCR6 CCDC14 EPO LRRC14B CDH11 WDR45B WDSUB1 GABRP HTR1E UVSSA NLGN4X NBPF4 OR13A1 RBM41 RNF216 HRAS DOLK PTPRB SPRY3 FOXD4L3 WDR7 COPS7B MTRES1 OSBPL3 C4orf33 ASCC3 TCERG1L HMGB3 TRPS1 RNF187 MRPS9 SERF1A CHST12 CHRM3 ZFP14 ZBTB11 PLOD2 MTX2 FAM120A GALR1 ZC3H14 C16orf95 ZDHHC11 SLC7A1 ZMAT3 ZMYND19 GOLGA8B CNN2 TBC1D19 LPCAT1 H2AB3 KCNIP1 FOXD4L5 DAZ2 MAP2 AKAP1 PABPC5 CIRBP P2RY1 KLHL6 CDC16 EEFSEC RFK B3GALNT2 MOV10L1 TMEM47 TMEM132B MICB ZGPAT CKAP2 OSTN CLDN1 BANK1 RASGEF1A DMRT1 C3orf62 LILRA4 METRNL DBF4 TGIF2LY SNCAIP KRAS CABIN1 TLE1 SLC60A2 PANX1 UPF3A OR51G1 SPECC1 MAPK6 ZFP92 HIVEP3 SMN2 GAGE1 CEP128 WTAP OR2A1 SIRPG LRRC37A STARD3NL PAPSS1 ACSL3 KCNK12 LSM14B GALNT18 MACROD2 LRRC37A3 RNF182 KIF2A GTF2H2C PAWR OR2T29 TAFA4 MRTFA ABCA1 HUS1B SLC25A48 FERMT1 RRAGC MINAR1 INSC HELZ2 SPATA31E1 LUZP2 TGFBR3 GPRIN1 BEX5 BET1L LCORL EDARADD GPER1 ZDHHC14 TLE4 RPS29 HCN1 ZNF473 PRSS48 AKAP17A FMR1NB SPRED2 OR4C16 SH3YL1 PLEKHM1 VIPR2 CDK20 INTS1 CCDC127 ASMTL SCN5A WSCD1 IFI27L2 SETBP1 DKK2 UGT2B28 COL5A1 ARHGAP12 FSHR B3GALT6 VPS53 GTF2H5 XKR9 TPPP NAALADL2 CNTN5 PRRC2B FRG1 ABCG2 TCTA TMEM259 CR1 DAZ4 DNAJC5 OR4A5 FABP2 LSM5 FLG2 CFH C8B FAM47A DIMT1 OR4L1 KANK1 DTYMK METTL15 PRIM2 CASQ2 LIPI CDSN PIWIL1 FXYD7 SULF2 LMNTD1 MTRR AFTPH EN2 RAB28 TBC1D3 ACAA1 SLC2A11 SNRPE ABR AP1M1 AMIGO2 C22orf31 PIGG CDT1 PWWP2B LRBA OTULINL GRM7 HLA-C GAGE10 GADD45G RPL13 CNGB3 MAGEF1 LHX8 HRC GEMIN4 COL6A2 ESYT2 EPRS1 SLC12A7 TPO DOCK1 RAD52 TRIML1 EIF2S1 SGCG AKIRIN1 HTR1B OR4Q3 HES5 IL17REL FGF22 PHTF1 ARL6IP1 ZBED1 TRIM24 PTPRN2 IL7R ALG10B APOBEC1 RBM27 NUTM2B SP140 EIPR1 MBP LCE3A ADCY2 SERPINA1 LY6H SGCD CCT8L2 AGRN PPDPF SLC15A1 CTNND2 IMPG1 TAB3 RPTN TAF5 GOLGA6D MCM3AP PHF2 AAGAB PGAP2 ARPP19 FBXO33 LOC102724197 MPDZ ZNF518B ZNF676 ODC1 GAGE12D AGPAT4 ARL14EPL ZMAT4 CERS4 EPHA3 BTNL3 FOXR2 BPHL ADGRA1 MUC2 USP47 RIC8A CDH9 OR2B11 DLX2 ATP5ME ZFP37 TSN NDUFA3 DMRTB1 DLGAP1 PAPLN OR2T27 TP63 SCARF2 DDI1 LARP4B SLC6A4 SALL3 CTAG2 IL27 UPK3B TMEM18 DEFB130A IRGM PRLH SNRPC DOCK5 PGA5 NEGR1 QTGAL KYAT3 EPHX4 IRS4 MRPL50 RIMBP3C TEX29 CCDC122 COLEC10 DNAJC15 PCSK6 ZNF557 OPRK1 SMN1 CD99 SLC4A5 ZNF506 BARD1 NICN1 DUSP22 RFC5 FUT6 ST3GAL1 PTPRD ARMCX1 GPR132 TP53TG3B CEP72 GALNT17 RAPGEF5 HELT FCAR DIP2C ASPDH LRCH2 YEATS2 ZC3H18 MRM3 EDEM1 BNIP3 MICU2 CACNA1B SAPCD2 SPANXN1 KLRC4 ALLC VSTM2B KNDC1 PTPRC PRY VCY SPATA31C2 DAZ1 UBE2NL ASB7 ATP6V1E1 PLEKHG4B PLCG2 TIMM22 TENM3 SMARCA1 N4BP1 RSPO2 SPATA4 PXDN FBXW4 RBM45 AKAP10 FAT1 DACT2 FAM163A WDR47 RANBP17 SCCPDH IRF4 ZNF229 KLHL26 BCL2L1 CLK4 TRIM36 ADGRL3 NBR1 CISD2 ABT1 HS3ST3A1 RIMBP2 SLC30A10 SPARCL1 NPIPB7 ALG10 SNURF NPNT TBATA MMP12 RHBDD3 NALF1 ADGRB3 TAS2R40 RMP64 OR4F6 CCR6 LILRA5 SLC39A8 TRPA1 DACH1 CLEC3A MIA2 ARHGEF5 JADE3 TECRL MPP7 BPY2 OR10H4 AVPR1A ATP9B DNAAF5 SH2D4B ADAP1 LENG8 SLC36A1 AMELY COL6A1 ZNF582 ZNF354A RGCC FAM13C DAG1 VCX2 OR11H1 MIER2 ZNF26 NRSN1 SLC3A1 ODF1 ASB3 DEFB109B RPS15A USP9Y TTC9 SLCO6A1 BTBD6 SUN5 OR4K14 POLR1F PASD1 CDC73 UBE2N ZNF496 ARSJ MAPK9 MAPT IFITM1 TRIM49C HLA-DQA1 POF1B ZDHHC20 GARIN2 ADAMTS17 TBCEL SOD2 OR2T4 FABP3 GALNT10 OR10H5 MED30 PLD4 LAMP1 ANKRD7 ST6GAL1 CLEC4D SLC13A2 ZNG1F NSRP1 SARDH MBD2 GLI4 MGAT5 NFATC1 RASGEF1B ARL4D CYLC1 STAMBP AURKAIP1 CT45A5 USP18 SFSWAP KCNE4 DGCR8 ABTB3 CAPN10 WIPF3 CALN1 TUBB2A SNTG2 LRIG3 CYTL1 YWHAE MTR ITPRID1 STPG2 ZNF320 STON1-GTF2A1L FAM177A1 ACTR3C NOP10 POP4 ATPSCKMT ZNF160 CADM2 GRIN3A TP53TG3 NRARP VWC2L CPZ KRT1 CYP4F2 CSMD3 SPACA7 YJU2B SLC9A3 BDH1 INA ENPP2 CBY1 TRIM60 LDB1 SMOC2 TAFA1 PIK3R4 PLG VPREB1 OR4K1 SPIN4 CNOT2 ZNF669 TSPAN14 RGS19 FOXK1 CYP2A13 TFPT STK32C FEM1C SPANXB1 OR4M2 FAM153A TGFA TRAM1 DRD4 SCN7A SSX1 ARHGEF7 RASA3 C18orf54 KCNG2 RFC3 OR5H15 PRR20B CD109 GALC SPOCK3 PACRG OR52B4 PRRC1 CCDC38 GALNT9 ALKAL2 ESRRG C10orf120 MAEA CTNNA3 EFNA5

Column: 12864_2020_7182_MOESM2_ESM.xlsx-indel_dup_cmpdHET-Overlap_PG
Genes (9): FBXO33 SMAD3 SOD2 DOCK5 NLRP3 THSD4 UGT2B17 RHOA GSTT1

Column: 12864_2020_7182_MOESM2_ESM.xlsx-indel_dup_mother-OverlapGenes
Genes (211): SPANXB1 ZNF623 SHOX DMD MAP3K9 PDE11A SNRPF TMLHE CRTC1 TGFBR3 RGN SDK1 ABCA1 PSORS1C1 ANKRD30A TPPP ATP11A DIPK2B TRIML1 PCSK5 OR14I1 MUC22 CEP72 LHFPL6 P2RY8 CSGALNACT2 MUC4 GPR35 AHRR PCP4 HPCAL1 ERC1 RHOA USP47 GMEB2 PTPN13 RPS6KA6 EFCAB5 TLCD3A OR11H2 PTPRR TMEM242 DIP2C MLPH UGT2A1 DACH2 CDHR2 EYA1 UGT8 MYO5B TFDP1 FHIP1A ZNF415 LARS1 HRNR CACNA1B DOCK9 TRIM48 HACE1 COL18A1 SLC9A3 PPP1R1C SNTG2 DOCK8 UGT2B17 PHYHD1 FBXO33 EXOC2 FAM153A USH2A CNTN5 CNST KLHL3 SBNO2 PPP4R4 RIMBP2 TPX2 SMAD3 STIM2 CUL4A UGT2B28 HIF3A TEX29 CALN1 CMIP KCNAB1 RHBDL2 LLPH HS3ST2 TTYH1 SLC9B1 MYLK ZNF275 SMOC2 PCDH11X PNPLA7 VIPR2 ZNF676 SERINC2 IQSEC3 SPEF2 TANC1 PHACTR1 ESYT2 PHF2 BRDT SLC39A11 PTPRN2 CLCN5 GLOD4 ACTN2 CCDC171 CPNE8 LGALS9C TUBGCP5 SLC16A10 SSH2 EIPR1 ADAMTS17 COL23A1 MARCHF2 PRKN SCFD1 TNKS SLC9A9 SMG1 CCSER1 ROBO2 ZSCAN2 ZDHHC20 P3H2 DLEC1 BPHL SLC6A3 FMN2 BANK1 BLM COMMD7 EZR SIRPB1 KLHL27 ASMT ITPR3 PLEKHG4B CR1L AHNAK2 SPECC1 UVSSA ARMCX4 ATG7 BAGE BORCS5 GDF3 GAGE2C WFDC8 PGBD2 EXD3 LPP TPO DLGAP2 LUZP4 VWA8 NCOA7 RASSF3 STK32B TECTA VCX2 EIF3B CDK5RAP2 EHMT1 CNN2 KIR3DL2 DAG1 DAB1 PPP2R2D TAFA5 KREMEN1 NBPF1 AVL9 MICALL2 KSR2 NUMB PRKG1 SLC37A1 HEATR4 TAF13 NLRP3 CNBD1 DCLK1 DPP6 GALNT17 XIRP2 HDAC4 ENOX1 MPPED1 FAM227A TRAPPC12 DNTTIP1 ADAMTS14 PARVB BTNL9 ZNF605 LEO1 NME7 SPAG16 MBD3L3 GALNT13 CRPPA ATP9B MEGF10 GALR1

Column: 12864_2020_7182_MOESM2_ESM.xlsx-indel_dup_mother-NearestNonOverlapGene
Genes (457): JADE3 OR13C9 VPS53 STK11 FAM47A TLE1 DOCK1 FAM153A CCDC122 MICU2 NIPAL3 ARL4D ABR SNRPC OR6K6 MEGF9 TBC1D19 XRCC2 OR2A1 AP1M1 SUN5 COPS7B ZMYND19 RAPGEF5 CKAP2 ZGPAT ZNF473 UGT2B28 BCL2L1 TMEM192 STAMBP PDCD1 PRR20B PRSS48 UBE2NL GALNT9 TP63 SMN1 SHOX ZBTB11 ST3GAL1 EDARADD PLEKHM1 FGF22 MPP7 NSRP1 SNTG2 DLGAP1 PRRC1 RPS15A CLK4 WDSUB1 RPL13 PAPSS1 ANP32D CDC73 MINAR1 NRSN1 B3GALT6 ADCY2 LSM5 OR2T4 EN2 CD320 INSC ESRRG TGFBR3 PCSK6 PAPLN TRPS1 CISD2 METTL15 GAGE12D FABP3 COX20 ZNF354A ZFP37 ZDHHC14 IL7R HLA-C AKAP10 SH2D4B TAF1B GPER1 CPZ FABP2 UGT2B4 PRIM2 BTNL3 SPOCK3 KANK1 ASCC3 MAGEB18 METRNL SPIN4 USP18 NUTM2B LIPI CYP4F2 POF1B WFDC3 FRG1 MIER2 LILRA5 EPHA3 OTULINL ADAP1 EPHX4 FRG2B CBY1 EIPR1 VIPR2 AKAP17A TRAM1 ZMAT4 ZNF707 C8B PTPRD BPHL BARD1 PPDPF SLC60A2 GOLGA6D CEP43 TPO TRIML2 IRS4 OR4F6 ZNF160 MAEA ZNF496 SLCO6A1 HLA-DQA1 FCAR TBATA AGPAT4 CFAP74 IGFBP3 MAGEF1 RAB28 OR4L1 MTRES1 TCERG1L ZNF669 FAT1 CERS4 PRR18 ZNF320 RASGEF1A RNF24 CNTN5 COL6A2 DSCAM PLEKHG4B MPDZ SMOC2 NSMF PLCG2 ZNF557 SLITRK1 CAPN10 RANBP17 SLC15A1 SH3YL1 PTPRN2 VSTM2B CR1 SCCPDH WDR47 TBX22 TBC1D3 TENM3 KCNIP1 RFC3 TTC9 PIWIL1 RPTN ADGRA1 RBM45 MED30 MIA2 RPS29 AURKAIP1 CDH11 GALR1 IRGM C10orf120 IFI27L2 SLC2A11 TMBIM4 FSHR FERMT1 LRMDA SLC10A6 SCN7A LPCAT1 NCAPG2 TCTA OR4K14 MCM3AP SFSWAP CHM TIMM22 GRM7 ARAP2 DGCR6 BANK1 OSBPL3 DNMT3B PLOD2 DKK2 ARMCX1 DEFB134 TMEM69 CDC16 ASB7 ATP4B BNIP3 COL6A1 ASMTL AVPR1A TBL1X ZFP14 ACOT2 POLR1F TMEM132B EPRS1 RFC5 CTAG2 CTNNA3 IMPG1 PGA5 SLC39A8 RIMBP3C POP4 HS3ST4 LAMP1 CALN1 SLC30A10 PACRG POTEG MICB TRAPPC12 RRAGC SLC7A1 ACAA1 P2RY1 DIP2C DOLK RAD52 FURIN SERPINB9 KLHL26 LRIG3 TUBB2A ABCG2 SPRY3 RBM41 OR10H5 DCLK1 CNGB3 PGAP2 PABPC5 C4orf33 RNF182 LENG8 TGFA SPARCL1 SLC36A1 RASGEF1B PXDN KLHL6 XYLT1 STPG2 CYP2A13 TMEM47 CHST12 ARSJ LRRC14B PLD4 OR11H1 STARD3NL SPANXB1 GAGE1 RXRA GIMAP6 GLI4 TSN AGRN ZNF676 ZNF486 GEMIN4 SGCD ZBTB14 FAM13C VCX2 PTPRB DMRT1 SPANXN1 TMEM259 VWC2L GTF2H5 ACTR3C DUSP22 TFPT KDM6A OR52B4 HUS1B HMGB3 OR2T27 ALLC STON1-GTF2A1L NFATC1 RAB11B CYLC1 UNCX RGCC PTPRC IFITM1 SRMS TBCEL PYDC2 TRIM36 MAPK6 PRLH NOAZFP ZNG1F CCR6 MBP CADM2 CT45A5 ABCA1 WSCD1 NRARP G2E3 ODC1 NICN1 DAG1 HELZ2 ZFP92 BET1L IL27 ZNF257 MUC20 SHMT1 C22orf31 NLGN4X MACROD2 DNAJC5 LDB1 ADGRB3 LILRA4 KNDC1 OR4Q3 PRRC2B ENPP2 DACT2 LUZP2 LY6H RBM27 ABT1 VCX3B SYT10 PASD1 APOBEC1 FOXR2 SMARCA1 FAM120A PANX1 SERF1A FOXK1 ANKRD7 TRIM49C MRM3 GTF2H2C SIRPG TRIML1 FBXO33 OR2B11 YWHAE SNCAIP TAFA1 GALNT18 IRF4 FLG2 PHF2 RIMBP2 ARHGEF7 TP53TG3B ZFAT CD177 MBD2 BUB3 GAGE10 OR51G1 GNS SALL3 OR2T29 RIC8A FMR1NB GALNT17 RASA3 ATPSCKMT ZNF26 GPRIN1 LRRC37A3 TRPA1 CPXCR1 C18orf54 LRCH2 TP53TG3 CCDC14 CD99 AKIRIN1 YJU2B DGCR8 GBE1 TPPP SSX1 ZC3H18 QTGAL EEFSEC RFK EDEM1 CEP72 SPRED2 ARL6IP1 CYTL1 HTR1E BEX5 TAB3 GADD45G CD109 DKK3 MTR SERPINA1 ALG10B ST6GAL1 ADGRL3 TMEM191B TAFA4 H2AB3 TAS2R40 SLC9A3 BLZF1 CCDC38 SSTR2 DNAJC15 TMPRSS11E ZDHHC11 SIRPA CDSN ZNF528 OSTN ALG10 AAGAB INTS1
